Gene lists read by software from the paper's tables and supplementary files (Rummagene). Names were converted to human gene symbols, whatever the organism studied; row order is not kept.

Genes (99): ACAT2 AKNA ALG1 ALG8 AMFR ANKLE2 ANTXR2 ARHGAP10 ARHGAP12 ATP5PF BCL2L11 BRD1 BRD3 C3orf62 C8orf33 CAMK2G CAPN15 CASP3 CDKN1A CNOT8 DAZAP1 DENND5A DERL2 DHX40 DIPK1A DLGAP4 DRG1 EEF2 EMG1 ERGIC1 FAM117B FAM53C FBXL20 FERMT3 FNBP1 FYRD1 GID4 H6PD HCCS HDLBP HNRNPU IMP4 LRRC14 MANBA MAPK1IP1L MARCHF8 MKRN1 MRPL35 MRPL58 MRPS16 NDUFAF6 NFIL3 NOA1 NOAZFP NR6A1 NUDT19 NUS1 OPA3 OXSR1 PDCD2 PGAM5 PHF13 PHF21A POLR3D PPP1R21 PRPF38A PSMA3 PSMB2 PSPH PTPN1 PTPRA PTRH2 PTS RAPGEF1 REPIN1 RFT1 RRP36 RRP7A SEH1L SIN3B SLC35A2 SLC3A2 SNX33 STEEP1 STK38 TAF1C TNFRSF25 TOB2 TRMT6 TUBB6 U2AF2 UBE2N UMPS UXS1 ZBTB25 ZFP90 ZFYVE1 ZNRF2 ZPR1
Column: 41598_2017_5878_MOESM6_ESM.xls-gene-list-id; 41598_2017_5878_MOESM6_ESM.xls-gene-list-gene
Caption: attempted to build a gene expression-based classifier to predict TB susceptibility status (Supplementary Data **S5**)  Supplementary Data S5

Genes (17): AFAP1 ANGPTL4 AXL CCL1 CD300A CDC42EP1 CXCL1 IGLL5 JCHAIN LGALS2 MT1E MT1G MT2A PAX8 SPTBN1 UNC13A ZNF395
Column: 41598_2017_5878_MOESM5_ESM.xls-top-genes-id; 41598_2017_5878_MOESM5_ESM.xls-top-genes-gene
Caption: tested SNPs located within 50 kb of the gene’s transcription start site (Supplementary Data **S4**)  Supplementary Data S4

Paper: PMC5516010
